Paper: PMC10887877
Source: Rummagene, which extracts columns of genes from supplementary tables. Genes are given as human symbols even where the study used another organism, and not in the table's order.

Column: genes-15-00142.nxml-Table_3-Candidate_Genes
Genes (11): LYST, TBK1, MITF, GPNMB, GSAP, LOXL1, TYRP1, PMEL, DCT, CPAMD8, MRAP
